Paper: PMC9441050
Source: Rummagene, which extracts columns of genes from supplementary tables. Genes are given as human symbols even where the study used another organism, and not in the table's order.

Column: 10020_2022_533_MOESM2_ESM.docx-0-Genes
Caption: was normalized to β-actin in control group. Primer sequences are listed in Additional file **2**  Additional file 2: Table S1. Primers used for qPCR analysis
Genes (6): NLRP3, IL6, CCL2, LCN2, ICAM1, HAVCR1
